Paper: PMC10604446 (part 8 of 13)
Gene lists read by software from the paper's tables and supplementary files (Rummagene). Names were converted to human gene symbols, whatever the organism studied; row order is not kept.

Column: 12864_2023_9756_MOESM5_ESM.xlsx-S39_Small_Intestine-GENEID
Caption: accuracy, we conducted additional analyses using an alternative classification system for tissue-specific genes (Figure **S5**)  Supplementary Material 5
Genes (797): ABCA10, ABCB4, ABHD5, ABI3, ABTB3, ACKR5, ACOX2, ACP5, ACSL6, ADA2, ADAM19, ADAM8, ADAMTS6, ADCY6, ADCY7, ADGRE1, ADGRG6, ADORA2A, ADRB1, AGAP1, AGAP2, AIF1, AIM2, AIRE, AKAP19, AKNA, AKR1C2, ALOX5, ALPK2, AMDHD1, AMN1, ANGPTL6, ANK1, ANKRD44, ANKRD55, ANO3, ANXA2R, APBA2, APBB1IP, APOBEC3F, APOBEC3G, APOC3, APOD, AREG, ARHGAP15, ARHGAP25, ARHGAP30, ARHGDIB, ARHGEF1, ARHGEF28, ARL11, ARL4A, ARL4C, ARMH1, ARRDC5, ASAP2, ASPA, ASXL3, ATF3, ATF7IP2, ATG9B, ATM, ATP9A, AVPI1, AZGP1, B3GALT9, BACH2, BASP1, BATF, BCAR1, BCAS4, BCL11A, BCL11B, BCL2A1, BEND7, BICDL1, BIN2, BLM, BMP2, BMP6, BRCA2, BTK, BTLA, BUB1, C11orf21, C12orf42, C16orf54, C17orf58, C1orf21, C1orf226, C1orf74, C20orf202, CABLES1, CALB2, CAMK2N1, CAMK4, CAPG, CARD11, CASS4, CCDC18, CCDC78, CCL18, CCL22, CCL23, CCL3L3, CCN2, CCN5, CCNB1, CCNF, CCR4, CCR6, CCR7, CCR9, CD151, CD163L1, CD180, CD1C, CD2, CD22, CD226, CD247, CD27, CD28, CD300A, CD37, CD3D, CD3E, CD3G, CD4, CD40LG, CD48, CD5, CD52, CD6, CD72, CD79B, CD80, CD83, CD84, CD86, CD8A, CD8B, CDH3, CDK5R1, CDKN1C, CDKN2A, CDKN2B, CDR2L, CEACAM21, CELSR1, CENPE, CENPH, CEP85L, CERKL, CETP, CFP, CHI3L2, CHIT1, CHMP7, CHST7, CIP2A, CKAP2L, CLDN12, CLEC17A, CLSPN, CNN2, CNR2, CNTRL, COBL, COL19A1, COL4A3, COL4A4, COL9A2, CORO1A, COTL1, CPD, CR1, CR2, CRB2, CRLF3, CRTAM, CSF2RB, CTLA4, CXCL13, CXCR5, CXCR6, CXorf65, CYBB, CYBRD1, CYFIP2, CYTH4, DAPP1, DCK, DDIAS, DEF6, DLGAP3, DNAAF11, DNAH8, DNASE1L3, DOCK10, DOCK2, DOCK8, DOK2, DOK3, DOK7, DPEP2, DPEP3, DTX1, DUS2, DUSP1, EBI3, ECM2, EDA2R, EFNA1, EFNB2, EGFR, EGLN3, EMP1, ENPP1, ENPP3, EPDR1, EPOP, EPS8, ERCC6L, ERFL, ERMN, ERRFI1, ESPNL, ETFDH, ETS1, EVL, EYA4, FAM13A, FAM153A, FAM167A, FAM78A, FANCB, FANCD2, FBXO41, FCER2, FCGR2B, FCHO1, FCMR, FCRL1, FCRL3, FCRL4, FCRLA, FCRLB, FDCSP, FEN1, FERMT3, FGD3, FGD4, FLRT3, FMNL1, FNDC5, FOLR2, FOXP3, FRMD3, FTH1, FUT7, FYB1, GABARAPL1, GABRE, GABRP, GADD45A, GAPT, GAREM1, GAS2L1, GAS2L3, GATA3, GBP5, GDF15, GGA2, GHRL, GIMAP1, GIMAP5, GIMAP7, GINS4, GLDN, GMFG, GMIP, GNAI1, GNG12, GNGT2, GOLGA6L10, GP1BA, GPC2, GPR132, GPR18, GPR183, GPR82, GPSM3, GRAP, GRAP2, GRK3, GRK6, GSAP, GSDME, GSN, GTSE1, GULP1, GYPE, GZMM, H1-4, HBB, HCK, HCST, HELLS, HES1, HLA-DOA, HLA-DOB, HLA-DQB1, HOXB7, HPCAL4, HSD17B6, HTRA3, HVCN1, ICAM3, ICOS, ID4, IDO2, IGDCC4, IGFALS, IGFBP2, IGFLR1, IGSF6, IKZF3, IL12RB1, IL16, IL17REL, IL21R, IL23A, IL24, IL27RA, IL2RA, IL2RB, IL4I1, INSR, IPCEF1, IRAG2, IRS2, ITGA4, ITGAM, ITGB2, ITGB5, ITGB7, ITK, JADE3, JAK3, JUN, JUND, KBTBD8, KCNAB2, KCNAB3, KCNC3, KCNH3, KCNH4, KCNJ10, KCNN4, KCNQ5, KCNS3, KEL, KIAA1671, KIF11, KIF18A, KIF20A, KIF20B, KIF21B, KIF2C, KIFC3, KLF4, KLHDC7B, KLHL14, KLRB1, KMO, KYNU, LAMP3, LAPTM5, LARGE2, LAT, LAT2, LAX1, LCK, LCNL1, LCP1, LCP2, LDHD, LEF1, LGALSL, LHFPL4, LIG1, LILRA1, LILRA4, LILRB4, LIMD2, LINGO3, LNX1, LPXN, LRP5, LRP8, LRRC25, LRRN3, LRWD1, LSMEM1, LSP1, LST1, LTA, LTB, LTB4R2, LTF, LY86, LYL1, LYN, MACIR, MAD2L1, MAGI1, MAGI3, MAP4K2, MAST2, MATK, MCM10, MCM2, MCM5, MCOLN2, MCUB, MESP1, MFNG, MGLL, MLIP, MMP12, MMP9, MNDA, MOCS1, MORN3, MSX2, MTARC1, MTARC2, MTUS1, MXI1, MYBL2, MYO1G, MYOT, N4BP3, NAALADL2, NCAPG, NCF1, NCKAP1L, NCR3, NDRG1, NECTIN3, NEDD4, NEFH, NEK8, NET1, NETO1, NFAM1, NFATC1, NFIB, NFKBID, NFKBIE, NHLRC4, NLRC3, NLRC5, NLRP1, NLRP2, NLRP3, NOD2, NOSTRIN, NR2F6, NRROS, NUP210, OAF, OAS2, OBSCN, OR2I1, ORAI2, ORC1, P2RY10, P2RY13, P4HA2, PAPLN, PARP15, PARVG, PASK, PATL2, PAX5, PCK1, PCSK6, PDCD1, PDE3A, PDE6B, PDE6G, PDGFA, PEX11A, PFN2, PGRMC1, PHACTR1, PHKA1, PHYH, PIGZ, PIK3AP1, PIK3CD, PIK3CG, PIK3IP1, PIK3R5, PIR, PLA2G2D, PLA2G7, PLCB2, PLCE1, PLCH2, PLD4, PLEK, PLK4, PLOD2, PLXDC2, PLXNA2, PLXNA4, PLXNC1, PMP22, PNOC, PON3, POU2F2, PPARG, PPARGC1A, PPIC, PPM1J, PPM1N, PPP1R16B, PPP1R18, PREX1, PRIM1, PRKCB, PRKCQ, PRRG1, PTGDS, PTPN21, PTPN6, PTPN7, PTPRC, QRSL1, RAB33A, RAB39B, RAC2, RAD51AP1, RASD1, RASGEF1A, RASGRF1, RASGRP1, RASGRP2, RASSF2, RASSF5, RCAN1, RCAN3, RCSD1, REELD1, RELT, REM2, RETREG1, RGL4, RGS1, RGS11, RGS14, RGS19, RGS2, RHOC, RHOD, RHOH, RHPN1, RILP, RINL, RIPOR2, RNASE6, RND3, RNF152, RPH3AL, RRM2, RUBCNL, RUNDC3B, RUNX3, S100A16, S1PR4, SALL4, SAMD10, SAMSN1, SARDH, SASH3, SBK1, SCGN, SCIMP, SDK2, SELL, SELPLG, SEMA3B, SEMA4D, SEMA7A, SEPTIN1, SEPTIN6, SERPINB9, SESN2, SETD9, SGCB, SGO2, SH2B2, SH2D1A, SH2D2A, SH2D3C, SH3BGRL2, SH3D19, SH3RF1, SH3TC1, SHCBP1, SHISAL2A, SHROOM1, SIGLEC10, SIGLEC14, SIGLEC7, SIPA1, SIRPB1, SIRPG, SIT1, SKAP1, SLA, SLA2, SLAMF1, SLAMF6, SLAMF8, SLC16A6, SLC25A53, SLC29A4, SLC2A1, SLC2A13, SLC2A6, SLC30A4, SLC39A14, SLC5A10, SLC5A5, SLC9A7, SLFN12L, SMIM35, SMTNL1, SNX10, SNX20, SNX22, SNX24, SNX7, SOCS6, SORT1, SOWAHC, SOX13, SP110, SP140, SPATA18, SPATC1, SPI1, SPN, SPNS3, SPOCK2, SPR, SPRY1, SPRY2, SPRY4, SPSB1, SSTR3, ST3GAL1, STAP1, STBD1, STC1, STEAP2, STK10, STK26, STMN3, STRIP2, STX1B, STXBP6, SUSD3, SUSD4, SYBU, SYTL4, TACC3, TAGAP, TAS2R4, TASL, TBC1D10C, TBC1D4, TBX18, TCF7, TCF7L2, TCIM, TCL1A, TDO2, TDP1, TENT5A, TESPA1, TEX22, TFAP2A, TFEB, TFR2, TGIF2, TGM2, THNSL2, TIAM1, TIFAB, TIGIT, TIMD4, TIPE2, TLCD2, TLCD4, TLR1, TLR10, TLR3, TLR6, TLR7, TLR8, TLR9, TMBIM1, TMC6, TMC8, TMEFF2, TMEM131L, TMEM154, TMEM156, TMEM163, TMOD4, TMPRSS13, TNF, TNFAIP8, TNFRSF1A, TNFRSF8, TNFRSF9, TNFSF11, TNFSF8, TNR, TRAF1, TRAF3IP3, TRAF5, TRAT1, TREML2, TREX2, TRHDE, TRIM22, TRIM59, TRMT9B, TRPM2, TSPAN32, TSPAN33, TTC24, TTC34, TTC9, TUFT1, TXK, UAP1, UBASH3A, UBD, UBE2QL1, UCP2, UHRF1, UNC13D, VAMP1, VAV1, VEGFA, VNN2, VPREB3, VSIG1, WAS, WASL, WDFY4, WNT11, WNT2B, XCR1, ZAP70, ZBTB32, ZBTB7C, ZC3H12D, ZCCHC18, ZIK1, ZNF101, ZNF107, ZNF154, ZNF257, ZNF280B, ZNF296, ZNF418, ZNF469, ZNF550, ZNF578, ZNF594, ZNF671, ZNF714, ZNF726, ZNF80, ZNF831, ZNF85, ZNF860, ZNF90, ZNF92

Column: 12864_2023_9756_MOESM5_ESM.xlsx-S40_Spleen-GENEID
Caption: accuracy, we conducted additional analyses using an alternative classification system for tissue-specific genes (Figure **S5**)  Supplementary Material 5
Genes (36): ASIC1, ASXL3, CDKN2A, CLIC6, DBNDD1, DNAH11, DPYSL4, DTHD1, EDA2R, ELOVL3, FMO2, FOXP2, GZMK, HSPA4L, JAKMIP1, KCNG1, KCNH3, KCNJ16, LRRN3, NEFH, NOVA1, PCDHB2, PLEKHG7, PODXL2, PXDNL, PYHIN1, RANBP17, RGS1, SGIP1, SPATA18, TCL1A, TNIP3, TPRG1, TUBB2A, TUBB4B, ZMAT3

Column: 12864_2023_9756_MOESM5_ESM.xlsx-S41_Stomach-GENEID
Caption: accuracy, we conducted additional analyses using an alternative classification system for tissue-specific genes (Figure **S5**)  Supplementary Material 5
Genes (34): ADRA1B, ASXL3, BDKRB2, CCR7, CDKN2A, CDKN2B, CPT1B, DDIT4, DIO3, DLL4, DNER, DUSP19, EDA2R, EPOP, EYA4, FMO3, GPC3, H2AC6, H2BC18, HES4, HR, KPNA2, LMNA, MEOX1, MYADM, ODC1, PCDH9, PLCXD3, PTGER3, RIMS4, RSPH4A, SERPINB8, TRMT9B, ZNF154

Column: 12864_2023_9756_MOESM5_ESM.xlsx-S42_Testis-GENEID
Caption: accuracy, we conducted additional analyses using an alternative classification system for tissue-specific genes (Figure **S5**)  Supplementary Material 5
Genes (124): ABCB5, ACP5, ACSBG1, ACSM5, ADH1B, ADRA1D, AKR1B10, ANKRD55, ANKRD60, ANKRD65, APOD, ARHGAP15, BCAS1, BDKRB2, BGN, BMX, BST2, C14orf132, C16orf89, CAMK1G, CAV1, CCDC3, CCN1, CD69, CD74, CHST7, CLDN5, CLEC4E, CLIC2, CMKLR1, COL4A6, CPA3, CPED1, CXCL13, CXCL14, CXCL2, CYTIP, DIPK1C, DOK5, DPEP1, DSG1, EDA2R, FBLN5, GDF15, GGT5, GPNMB, GREM2, GRTP1, GYPC, HJV, HKDC1, HLA-DOA, HLA-DRA, HS3ST2, HSD17B14, HTRA1, ICAM2, IFI44, IFI44L, ITGA8, KCNK15, LAMC3, LCNL1, LECT2, LMO3, LTBP2, MEGF6, MEOX1, MFAP4, MFAP5, MGST1, MILR1, MMP2, MPZL2, MYH1, NIBAN1, NPHS1, OBP2B, PAX3, PAX4, PCSK2, PDGFRB, PECAM1, PLTP, PLXDC1, PODN, PRELP, PRODH2, PRRG3, PTGDS, RDH8, REG3G, RERGL, RGS4, S100A4, S1PR1, SERPINE1, SFRP2, SHBG, SLC16A12, SLC47A1, SMIM3, SMOC2, SOX2, SPARCL1, SPINK13, SRGN, STC2, STUM, TESPA1, THBS2, TIMP3, TM4SF18, TMEM100, TMEM278, TMPRSS11B, TNS1, TRIM22, TRIM9, TSC22D3, WFDC2, ZMAT3, ZNF93, ZP1

Column: 12864_2023_9756_MOESM5_ESM.xlsx-S43_Thyroid-GENEID
Caption: accuracy, we conducted additional analyses using an alternative classification system for tissue-specific genes (Figure **S5**)  Supplementary Material 5
Genes (119): ACAN, ACE, ACKR5, ACTC1, ADCYAP1R1, AHRR, AJAP1, ALDH1A3, ALOX15B, ASPNAT, BCHE, BHLHE40, BMPR1B, C5AR2, CACNA1B, CADM2, CCDC78, CCL21, CCL4, CD300LG, CDH2, CDKN1A, CLIC6, CNMD, COL11A1, COL17A1, COL9A3, CP, CPAMD8, CPNE7, CPXM1, CRABP1, CRISPLD2, CTSE, CTXN1, CXCL1, CXCL2, CYP24A1, DAPL1, DEPDC1B, DTL, DUSP2, ECEL1, EDA2R, ENTPD8, EOMES, EPHA5, EPN3, EYA4, FABP5, FBN2, FGF10, FMO3, FYB2, FZD10, GDF15, GLB1L3, GPC5, GPR158, GRIK3, HHIPL2, HPGD, HRK, HSPA1B, HSPA4L, ICAM5, IL13RA2, INKA1, KLRK1, KRT80, LAMA1, LEF1, LIPI, LOC102724428, LPAR5, LRRC3, MAP1LC3C, MTUS2, MUC1, MUC16, NALCN, NKAIN4, NOS1, NPTX1, NTF4, OLFM2, PAPPA2, PHEX, PI15, PIANP, PLAG1, PMAIP1, PRR36, PRRG3, PTCHD4, PTPRZ1, PYHIN1, RORB, SCEL, SCG3, SEMA3E, SLC2A3, SLC30A2, SLC34A2, SLC4A11, SMCO3, SOSTDC1, SPATA18, STC1, SULT2B1, TAC1, TMEM26, TMEM45B, TMEM63C, TNFRSF10C, TNFSF15, VWA5B2, ZMAT3, ZNF385B

Column: 12864_2023_9756_MOESM5_ESM.xlsx-S44_Uterus-GENEID
Caption: accuracy, we conducted additional analyses using an alternative classification system for tissue-specific genes (Figure **S5**)  Supplementary Material 5
Genes (1550): AARS2, ABCA5, ABCB6, ABCC3, ABCC6, ABCG1, ABHD17C, ABHD2, ABHD3, ABLIM1, ABRACL, ACADL, ACAP3, ACAT2, ACCS, ACE, ACHE, ACKR2, ACOT2, ACOT4, ACP5, ACP6, ACSM3, ACTA2, ACTB, ACTG2, ACTN1, ACTN4, ACTRT3, ADA2, ADAM19, ADAM22, ADAM28, ADAM9, ADAMTS10, ADAMTS14, ADAMTS2, ADAMTSL3, ADAMTSL4, ADAP1, ADAT2, ADCY2, ADCY7, ADCYAP1R1, ADGRB1, ADGRB2, ADGRE2, ADGRE5, ADGRG2, ADGRG4, ADPRH, ADPRHL1, ADRA1B, ADRA1D, ADRB3, AEN, AFAP1, AFAP1L1, AFF2, AGAP1, AGBL2, AGBL3, AGER, AGRN, AHRR, AK8, AKAP12, AKAP13, AKNA, AKR7A3, ALDH1B1, ALDH1L1, ALDH3B1, ALDOC, ALOX5, ALOX5AP, ALS2CL, AMIGO2, AMOTL2, AMPD2, AMPH, AMY2B, ANGPTL2, ANKLE1, ANKRD23, ANKRD35, ANKRD36, ANKRD36B, ANO5, ANO6, ANOS1, ANTXR1, ANTXR2, AOAH, AP1S2, AP3B2, APCDD1L, APLN, APOD, APOE, APP, ARHGAP1, ARHGAP15, ARHGAP24, ARHGAP33, ARHGAP39, ARID5A, ARL4C, ARL9, ARMC9, ARSL, ASCL2, ASPG, ASPHD1, ASPN, ASPNAT, ATAD3B, ATAD5, ATL1, ATP2B4, ATP8A1, ATP8B3, ATP8B4, ATXN1, AURKC, AVPR1A, AXL, B3GALT4, B3GLCT, B3GNT2, B4GALNT1, BAALC, BACH1, BAG2, BAG3, BASP1, BBC3, BCAS3, BCAT1, BCHE, BCL11A, BEND6, BEST1, BEST4, BEX1, BEX2, BEX5, BHLHE41, BICC1, BMI1, BMP6, BMP8A, BMP8B, BMPR1B, BOK, BRIP1, BRME1, BRSK2, BTBD19, BTD, C11orf24, C11orf52, C14orf132, C17orf113, C18orf54, C1QL1, C1QTNF2, C1QTNF6, C1orf198, C1orf54, C20orf203, C3, C3orf70, C4orf33, C6orf132, C6orf141, C8orf88, CA12, CA13, CA3, CABYR, CACNA1G, CACNA2D2, CADPS2, CALD1, CALML4, CALU, CAMK2N1, CATSPER2, CBLN1, CBX4, CC2D2B, CCDC136, CCDC154, CCDC169, CCDC171, CCDC181, CCDC200, CCDC24, CCDC34, CCDC80, CCDC85A, CCDC88C, CCIN, CCL21, CCN2, CCN4, CCN6, CCNA2, CCND1, CCNE1, CCR2, CCSER1, CD109, CD163L1, CD200, CD22, CD24, CD274, CD276, CD300A, CD3E, CD4, CD44, CD48, CD52, CD84, CD86, CDAN1, CDC42EP3, CDC50B, CDC6, CDC7, CDH11, CDH13, CDH2, CDH23, CDH3, CDH6, CDHR3, CDK15, CDKL1, CDKL2, CDKN1A, CDKN2C, CDR2, CDS1, CDT1, CDYL2, CELF4, CELF6, CELSR1, CENPF, CENPH, CENPK, CENPU, CENPV, CEP72, CEP78, CERS6, CFAP43, CFAP44, CFAP91, CFD, CFL2, CHAC2, CHAD, CHD5, CHEK2, CHI3L1, CHRDL1, CHST2, CHST5, CHST7, CHST8, CHSY3, CHTF18, CIC, CIDEC, CILP, CIMAP1B, CITED2, CLCN2, CLCNKA, CLDN1, CLDN10, CLDN15, CLDN18, CLDN7, CLEC10A, CLEC14A, CLEC3B, CLEC4A, CLGN, CLIC3, CLIC4, CLIP1, CLIP3, CLP1, CLSTN2, CLTRN, CMTM8, CNKSR1, CNKSR2, CNKSR3, CNN1, CNN3, CNTFR, CNTN1, CNTN3, CNTN4, COL12A1, COL14A1, COL15A1, COL1A2, COL23A1, COL28A1, COL3A1, COL4A1, COL4A2, COL4A5, COL4A6, COMTD1, COPZ2, COQ3, CORIN, CORO1C, CORO6, COX4I2, CPA3, CPD, CPEB1, CPEB2, CPEB4, CPNE5, CPPED1, CPS1, CPSF6, CPXM1, CRABP2, CRACD, CREB3L1, CRIP1, CRLF1, CRMP1, CRYAB, CSF1R, CSF3, CSRP1, CTH, CTHRC1, CTIF, CTRL, CTSD, CTSF, CTSK, CTSW, CTXND1, CUZD1, CXXC4, CXXC5, CYBA, CYFIP2, CYP21A2, CYP26B1, CYP3A5, CYP4F12, DAAM1, DAB2, DAZAP2, DBN1, DBNDD1, DCAF12L2, DCBLD2, DCDC1, DCX, DDAH1, DDB2, DDIAS, DDR1, DDX24, DENND6B, DES, DGAT2, DGKB, DGKI, DHCR24, DHCR7, DHODH, DHX34, DIO2, DIO3, DIPK1A, DIRAS3, DKK3, DLC1, DLK2, DLL1, DMC1, DMD, DMKN, DMRTA1, DNAH11, DNAH6, DNAJB5, DNAJC12, DNASE1L3, DOCK10, DOCK8, DOK5, DOK6, DPEP2, DPF3, DPP6, DPP7, DPYSL3, DRC12, DRD2, DRICH1, DRP2, DSCAML1, DSP, DSTN, DTNA, DTX1, DUSP14, DUSP26, DUSP3, DUSP5, DUSP8, DYNC1I1, DYRK2, E2F1, E2F3, E2F5, ECM1, ECM2, EDA, EDA2R, EDNRA, EFCAB12, EFHC2, EFHD1, EFNA5, EFNB2, EFR3B, EFS, EGF, EIF4EBP1, ELF1, ELFN1, ELL3, ELOVL6, EME1, EME2, EMILIN3, EML2, EML6, EMP1, ENAH, ENG, ENGASE, ENO2, ENOX1, ENPEP, ENPP1, ENPP2, ENTPD1, ENTPD3, ENTREP1, EOGT, EPDR1, EPHA3, EPHA4, EPOP, EPS8, EPS8L1, EPS8L2, ERCC6L, ERICH2, ERICH3, ETV7, EVA1A, EXT1, EXTL1, EZH2, F2R, F2RL2, FAAP24, FADS1, FAM107B, FAM124A, FAM131B, FAM153A, FAM161A, FAM171A2, FAM171B, FAM181B, FAM184A, FAM221A, FAM241B, FAM43B, FAM9B, FANCE, FAP, FAR2, FARP1, FAS, FAT1, FBL, FBLIM1, FBLN2, FBN1, FBXL22, FBXO10, FBXO2, FBXO41, FDXR, FERMT1, FERMT2, FGF1, FGF10, FGF11, FGF13, FGF18, FGFR4, FHL2, FILIP1, FILIP1L, FLNC, FLRT2, FMO2, FMOD, FNBP1, FNDC1, FNDC3B, FOSL2, FOXM1, FOXN4, FOXO1, FOXO4, FOXO6, FOXS1, FPR3, FSCN1, FSD2, FSTL1, FSTL3, FXYD2, FYCO1, FZD10, GAB1, GABRB3, GABRE, GABRQ, GAL3ST1, GALNT16, GALNT18, GAS2, GATM, GCA, GCK, GCSAML, GDE1, GDNF, GDPD5, GEM, GFRA1, GFRA2, GGH, GGT1, GIGYF1, GINS1, GINS2, GJA5, GJC1, GJC2, GLB1L, GLIPR2, GMPR, GNA14, GNAI1, GNAO1, GOLGA6L4, GOLGA8M, GOLGA8N, GPAT2, GPNMB, GPR137B, GPR137C, GPR143, GPR156, GPR161, GPR162, GPR173, GPR176, GPR37, GPR63, GPRIN1, GPT, GRAMD2B, GRAP, GRAP2, GRB7, GREB1L, GRHL1, GRIA2, GRID1, GRK3, GRM4, GRM7, GRN, GSAP, GSDME, GSTM2, GSTZ1, GUCA1B, GVQW3, GYG2, GZMA, H1-0, H2BC15, HAAO, HACD1, HADH, HAS2, HAUS5, HCFC1R1, HELLS, HEPH, HES4, HES7, HFM1, HGF, HHIPL1, HK2, HLA-DMB, HLA-DOA, HLF, HMCN1, HMGB2, HMGB3, HMGN5, HNRNPA1L3, HOMER1, HOOK1, HOPX, HOXA5, HOXA7, HPGD, HPGDS, HR, HSD17B7, HSD17B8, HSPA2, HSPA4L, HSPB2, HSPB3, HSPB8, HSPG2, HTR2A, HTR2B, ICA1L, ID1, IER3, IFFO2, IFIT3, IFITM10, IFNLR1, IFT70B, IGDCC3, IGF1, IGF2, IGFBP2, IGFBP7, IGSF3, IGSF8, IGSF9, IKBKE, IKZF2, IL17RD, IL18R1, IL1R1, IL2RB, IL33R, IL7, ILK, IMPA2, INHA, INPP4B, INPP5J, INSRR, INSYN1, IQGAP2, IRF8, ISG15, ISG20, ISLR2, ISM1, ITGA1, ITGA10, ITGA11, ITGA4, ITGB1, ITGB1BP2, ITGB3, ITGB5, ITPR1, IZUMO4, JADE3, JAML, JAZF1, JCAD, JPH1, JUP, KANK1, KBTBD12, KCND1, KCNE4, KCNH3, KCNIP2, KCNIP4, KCNJ12, KCNMA1, KCNMB4, KCNQ1, KCNQ3, KCTD10, KCTD11, KCTD12, KHK, KIAA0513, KIF13B, KIF19, KIF20B, KIF23, KIF5A, KIFC1, KIT, KITLG, KL, KLF11, KLF12, KLF16, KLF8, KLHDC8A, KLHL29, KLHL41, KLHL6, KLKB1, KLLN, L3MBTL4, LAG3, LAMB1, LANCL2, LANCL3, LAT2, LATS2, LBH, LCNL1, LCP1, LDLRAD4, LEAP2, LFNG, LGI3, LHX4, LIF, LIME1, LIMS1, LIN7A, LINGO1, LITAF, LMCD1, LMNB1, LMNB2, LMO3, LMOD1, LNP1, LOC730098, LONRF3, LOXL2, LPCAT2, LRIT3, LRP8, LRRC34, LRRC37A3, LRRC39, LRRC4, LRRC55, LRRC56, LRRC75A, LRRC75B, LRRC8D, LRRIQ1, LRRN1, LRRN2, LSAMP, LSMEM2, LTBP1, LTBP2, LUZP1, LYG1, LYPD3, LYPD6, LYZ, MACF1, MAF, MAGI1, MAMDC4, MAMSTR, MAN1C1, MAP1A, MAP1LC3B2, MAP3K21, MAP7, MAP7D2, MAPK13, MAPK15, MAPK4, MAPK6, MAPK7, MAPK8IP2, MAPKAPK3, MARCHF1, MARCHF9, MARCO, MASP1, MATN1, MATN2, MBD6, MBOAT1, MBP, MCC, MCHR1, MCMDC2, ME1, MED12L, MEDAG, METAP1D, METRN, MFAP5, MGARP, MGAT5B, MGST1, MICAL2, MICALL2, MIPOL1, MITF, MLPH, MMAB, MMP14, MMP17, MMP19, MMP23B, MMP24, MMP28, MMP7, MMS22L, MNS1, MOAP1, MOK, MORN5, MOSPD1, MOV10L1, MOXD1, MPP3, MPV17L, MREG, MRGPRF, MROH7, MRPL53, MS4A2, MS4A7, MSANTD2, MSH5, MSI2, MSRB1, MSRB3, MST1, MSTO1, MTARC1, MTF2, MTHFD2L, MTMR7, MUC12, MUC20, MUC3A, MUC4, MVK, MXRA7, MYADM, MYBL1, MYH10, MYH11, MYH14, MYH9, MYL9, MYLIP, MYO10, MYO15A, MYO15B, MYO1E, MYO5B, MYOF, MYZAP, MZT2A, NACC2, NAGS, NALF1, NAP1L2, NAT1, NAT9, NATD1, NBPF3, NCKAP5, NCR3LG1, NDRG2, NDUFAF6, NEBL, NECTIN2, NEK6, NEXN, NFATC1, NFATC2, NFE2L1, NFKBIZ, NKAPL, NLGN3, NLGN4X, NLRP3, NMNAT2, NOL12, NOPCHAP1, NOXA1, NPAS3, NPIPB11, NPIPB13, NPIPB4, NPIPB6, NPL, NPR2, NPTN, NPTX1, NPTX2, NPTXR, NPW, NRBF2, NRG2, NRP2, NRXN3, NSG1, NT5DC2, NT5E, NTM, NTNG2, NTRK1, NTRK3, NUAK2, NUDT8, NUP62CL, NUSAP1, NXPH3, OAF, OBSCN, OCIAD2, OLFML2B, OMD, OPLAH, OPRL1, OSBPL10, OSGIN2, OSR1, OXER1, P2RY14, P3H2, P4HA3, PADI2, PAGE4, PAGR1, PAIP2B, PALD1, PALM, PALM3, PALMD, PAM, PAMR1, PAPLN, PAQR5, PARVA, PASK, PBLD, PBX4, PBXIP1, PCDH10, PCDH20, PCDH9, PCDHB5, PCDHGB1, PCK2, PCLO, PCNX2, PCSK1N, PCSK6, PDE10A, PDE1B, PDE4A, PDE4C, PDE6B, PDE6C, PDGFA, PDLIM3, PDLIM4, PDPN, PDZD4, PEAK1, PEG10, PELO, PFKFB4, PFKP, PGBD5, PGCKA1, PGM2L1, PHACTR1, PHACTR2, PHACTR3, PHETA2, PHF19, PHF21B, PHF24, PHGDH, PHOSPHO1, PIEZO2, PIF1, PIK3R6, PIP4K2A, PITPNM1, PIWIL2, PKD2, PKHD1L1, PKIA, PKP2, PLA2G4B, PLA2G4C, PLAG1, PLAU, PLCE1, PLCG2, PLCL1, PLCL2, PLCXD2, PLEKHB1, PLEKHH3, PLGLB1, PLIN1, PLIN5, PLK5, PLOD2, PLPP1, PLPPR4, PLTP, PLXDC2, PLXNA3, PLXNC1, PM20D2, PMEPA1, PNCK, PNMA2, PNMA8B, POGLUT2, POLE2, POLR3G, POP1, POPDC1, POPDC2, POU2AF3, PPFIA2, PPIC, PPIP5K1, PPM1E, PPP1R12B, PPP1R1A, PPP1R21, PPP1R3B, PPP2CA, PPP2R2B, PPP2R3A, PRAG1, PRELID3A, PRELP, PRICKLE1, PRKACB, PRKCA, PRKCZ, PROX2, PRPH, PRPS2, PRR33, PRR7, PRRG3, PRRT2, PRSS12, PRSS23, PRSS35, PSAT1, PSD3, PSORS1C1, PSRC1, PTAFR, PTCHD4, PTGDR, PTGDS, PTGER2, PTGFR, PTGS1, PTK6, PTK7, PTN, PTPN11, PTPN21, PTPN6, PTPN7, PTPRJ, PTPRK, PTTG1, PXDC1, PXDN, QPCT, QSOX2, QTGAL, QTRT1, RAB11FIP4, RAB15, RAB17, RAB23, RAB27B, RAB31, RAB32, RAB37, RAB44, RAB6B, RAB9B, RAC2, RAD51AP1, RAD52, RADX, RAI14, RALGPS2, RAMP1, RANBP17, RANBP3L, RAP1GAP, RAPGEFL1, RASL11B, RASSF2, RASSF5, RAVER2, RAX2, RBFOX3, RBL1, RBM11, RBM20, RBP7, RCAN1, RCAN3, RCL1, RCSD1, RECQL4, REELD1, RELB, RELN, REM1, REV3L, REXO2, RFTN1, RGCC, RGS11, RGS13, RGS17, RGS4, RGS5, RGS9, RHEBL1, RHEX, RHOH, RHPN1, RIMS2, RIMS4, RIN2, RIPK3, RIPOR3, RND2, RND3, RNF112, RNF19B, RNF43, RNFT2, ROR1, RPP40, RPS6KA6, RTKN, RTL3, RTN1, RTN2, RTN4RL2, RUBCNL, SAMD14, SAMD4A, SAPCD1, SASH1, SATB2, SBDS, SCAI, SCAND3, SCG2, SCML2, SCN2A, SCN4B, SDC3, SDK1, SDSL, SEC16B, SEL1L, SEMA3C, SEMA3E, SEMA4F, SEMA5A, SERAC1, SERHL2, SERINC2, SERPINA3, SERPINE2, SETD7, SEZ6L2, SFPQ, SFXN2, SGCA, SGCD, SGK1, SGK2, SGMS2, SH2D2A, SH2D4A, SH3BP4, SH3D19, SH3GL2, SH3PXD2B, SHB, SHC2, SHC3, SHISA6, SHISAL1, SHMT1, SHOX2, SHROOM2, SHROOM3, SHTN1, SIX2, SIX4, SKAP1, SLAIN1, SLC12A2, SLC12A8, SLC16A1, SLC16A10, SLC16A9, SLC18A2, SLC18B1, SLC19A1, SLC19A2, SLC1A2, SLC22A5, SLC24A2, SLC25A37, SLC27A1, SLC29A1, SLC29A2, SLC2A4, SLC35F1, SLC45A3, SLC47A1, SLC6A15, SLC6A9, SLC7A2, SLC7A3, SLC7A4, SLC7A7, SLC7A9, SLC9A7, SLCO2A1, SLFN11, SLITRK3, SLITRK4, SLMAP, SMAD7, SMIM1, SMIM10L2A, SMOC2, SMTN, SNAP23, SNAP91, SNX25, SNX30, SORBS1, SORT1, SOX7, SPACA6, SPAG5, SPARC, SPARCL1, SPATA18, SPATA2L, SPDYA, SPIRE2, SPOCD1, SPOCK1, SPOCK2, SPON1, SPSB1, SQOR, SREBF2, SRPK3, SRSF12, SRSF2, SSC5D, ST14, ST6GALNAC2, STAC2, STARD4, STBD1, STEAP1, STEAP2, STK32A, STK32B, STK38L, STON1, STON2, STRBP, STX1A, STXBP5L, SULF2, SUSD3, SVIL, SYCE2, SYK, SYN1, SYNC, SYNPO2, SYT1, SYT16, SYTL5, TAF13, TAFA2, TAGLN, TANC2, TAS1R3, TAS2R20, TAS2R5, TBC1D32, TBCEL, TBL1X, TBX2, TCEA3, TCEAL2, TCEAL5, TCF19, TCP10L, TDRKH, TENM3, TENM4, TENT5C, TEX9, TFAP4, TFDP1, TFF3, TFPI2, TGFA, TGFB1, TGFB2, TGFBI, TGFBR1, TGM1, THBS1, THBS4, THNSL1, THOC1, THSD4, THSD7A, THY1, TICRR, TIMP2, TJP2, TLR5, TM6SF2, TMC4, TMCC2, TMEFF1, TMEM102, TMEM116, TMEM117, TMEM119, TMEM121, TMEM123, TMEM158, TMEM200A, TMEM200B, TMEM221, TMEM252, TMEM26, TMEM59L, TMEM63A, TMEM67, TMEM86A, TMEM97, TMIE, TMOD2, TMPRSS5, TNC, TNFRSF11B, TNFRSF12A, TNFRSF8, TNFSF14, TNK1, TNK2, TNS1, TNS3, TNXB, TOX, TOX2, TP53INP2, TPD52, TPH1, TPM1, TPP1, TPPP, TPPP3, TPRG1, TPSAB1, TPSB2, TPSD1, TPSG1, TPX2, TRADD, TRAF1, TRAF3IP3, TRAIP, TRAM1L1, TRAPPC2B, TRDMT1, TRIB1, TRIM14, TRIM36, TRIM7, TRIM73, TRIP13, TRMT13, TRO, TROAP, TRPC3, TRPC4, TRPC6, TRPM4, TRPV4, TSGA10, TSNAXIP1, TSPAN5, TSPOAP1, TSPYL2, TTC22, TTC9, TTLL6, TTYH2, TUBA3D, TUBB2A, TUBB3, TUBE1, TULP1, TVP23A, TWSG1, TXNRD1, TYMS, UBB, UBE2G1, UBE2H, UBXN10, UBXN11, UGP2, ULK3, UNC13B, USH1G, VASP, VAT1L, VCAN, VCL, VDR, VGLL3, VSIG10L, VWA1, VWCE, WBP4, WDR17, WDR62, WDR90, WDR97, WIPF3, WNT5B, WT1, XRCC3, XYLB, YAP1, YIF1B, YJEFN3, YPEL5, ZCCHC18, ZDHHC14, ZFHX2, ZFP92, ZGLP1, ZHX2, ZMAT3, ZMYND10, ZNF106, ZNF154, ZNF280B, ZNF300, ZNF304, ZNF334, ZNF33B, ZNF385B, ZNF395, ZNF404, ZNF469, ZNF485, ZNF493, ZNF518A, ZNF518B, ZNF525, ZNF547, ZNF587B, ZNF671, ZNF676, ZNF681, ZNF692, ZNF711, ZNF732, ZNF841, ZNF891, ZNF93, ZNG1C, ZNG1E, ZYX

Column: 12864_2023_9756_MOESM5_ESM.xlsx-S45_Vagina-GENEID
Caption: accuracy, we conducted additional analyses using an alternative classification system for tissue-specific genes (Figure **S5**)  Supplementary Material 5
Genes (102): AADAT, ADH4, ADORA2A, AJUBA, ANOS1, ANPEP, APOBEC3D, APOBEC3F, AR, ARHGAP44, BHLHE41, C19orf38, CACNA2D2, CAPN6, CBX4, CD79B, CENPN, CHRM2, CIBAR1, CLCNKA, CLEC2D, CLP1, CMBL, CNIH3, CNTFR, COL13A1, COLGALT2, CRACR2A, DEPDC7, DZIP3, EDA2R, EMILIN3, FAM13A, FBXO24, FCRL5, FNDC10, FXYD2, GBGT1, GGT7, GLI1, H2AX, HECW1, HEXD, HFM1, HMGB3, HPS6, IFFO2, IGFN1, JAG2, JAKMIP3, JCHAIN, KCNE3, KIAA1755, KLF16, KLKB1, KPNA2, KRT14, LGALSL, LRFN1, LRRC37A3, MEI1, MTCL1, MYO1E, NAALAD2, NALF1, NEFH, NELL1, NETO2, NIP7, NKX3-2, NLN, PCDHB10, PCDHB4, PCDHB9, PGBD5, PLAAT4, PLK2, POFUT2, PTCHD4, PTGDR, PTGFR, PTPRS, RBP5, RNF175, RPS6KA6, SHC3, SLC25A29, SLC7A1, SLC7A5, SPEF2, SPP1, STMN1, TCP10L, TMEM116, TMEM63A, TMEM97, TRAF1, TRIM22, TRO, TTLL7, ZNF208, ZNF676
